Gene lists read by software from the paper's tables and supplementary files (Rummagene). Names were converted to human gene symbols, whatever the organism studied; row order is not kept.

Genes (10): CCL5, CCR1, CCR5, CCR9, CX3CR1, CXCL10, CXCL16, CXCL2, CXCR3, CXCR4
Column: 12967_2023_4665_MOESM1_ESM.docx-1-Gene_Title
Caption: Mix (TOYOBO, Japan). The sequences of the primers used are listed in Additional file **1**  Additional file 1: Table S1. Primer sequences used for real-time PCR. Table S2. Differential expressed genes in hepatic NK cells post MHV-3 infection

Paper: PMC10685630
